Gene lists read by software from the paper's tables and supplementary files (Rummagene). Names were converted to human gene symbols, whatever the organism studied; row order is not kept.

Genes (10): CSE1L, IPO11, IPO5, KPNB1, XPO1, XPO4, XPO5, XPO6, XPO7, XPOT
Column: cancers-15-04956.nxml--Other_Names
Caption: to the importin α NTR family (Figure 2), the direct receptors for classic NLS (**Table 1**)  List of karyopherin-β NTR (modified from [106])KPNB1Transportin, KPNB2Transportin 2, KPNB2BTransportin 3RanBP4KPNB3RanBP7, IPO7RanBP8RanBP9RanBP11RanBP13XPO4XPO7XPO1XPO2XPO3XPO5XPO6

Paper: PMC10605228
